Paper: PMC2650090
Gene lists read by software from the paper's tables and supplementary files (Rummagene). Names were converted to human gene symbols, whatever the organism studied; row order is not kept.

Column: pone.0004702.s002.txt--Ensembl_gene_ID
Caption: of a total of 247,965 probes ( Table 1 , supporting tables S1 and **S2**)  List of genes with multiple transcripts covered by the defined transcript-specific probe sets. For 215 genes, two or more transcripts were covered by transcript-specific probe sets with a minimal probe set size of 1. This table lists those genes along with the covered 445 transcripts.(0.01 MB TXT)  Click here for additional data file
Genes (201): PAX3 PSG6 GH2 PTGER3 FBLN1 ADAM12 TRPM3 SYNCRIP GREB1 NRXN3 NDUFB2 MTAP PML TSHR NSUN5 SLC11A2 ROR1 RUNX1 BICC1 IBTK HES2 PDE1C PEX16 ADH6 ATP10B BAIAP2 GIN1 PPP3CB PCSK6 HYAL3 CELSR3 SNX13 ZNF506 RECQL5 PSG9 MAU2 KAZALD1 SNRPN ABCA1 TFPI DIO2 TRIM29 BLZF1 FUT6 CSH1 PPM1A COL6A2 TAOK2 CLTB NR2C1 ATF2 SCAPER TRAK1 SPTBN1 EDA DCT MAX TBX1 DEDD CSF1 H2BC5 NECTIN1 CLDN15 CXCL12 WIPF1 MASP2 PLG TGOLN2 TFAP2A BCAP29 TTC22 MUC5B GNAO1 PADI4 PFKFB2 ABCF2 RO60 POFUT1 C1QTNF3 ERLIN1 GPR137 GNB1L SUPT20H KIF1A RELA ITSN1 AP4S1 CALCA DBT OTUD4 MRPS16 ADAM22 ZNF174 SMPD1 ZNF614 AKR1C1 RUFY3 ICA1 OBSL1 AJAP1 GLS FGFR2 HNF1A UBE2I FBXL18 CD84 NOP9 FADS1 ZNF3 SECISBP2L ELK4 MASP1 CAST RHAG SYNGR1 GOLGA8A TPSB2 CSE1L CSF2RA EGFR CHAF1A NRG1 JAK3 YLPM1 CYP2A7 ACOT11 FAM149B1 ATG4B PCDH7 FUZ KLF6 SEZ6L IDS B9D1 ARR3 AAMDC PNLIPRP1 PRKCB HRH3 MAN1A2 C1orf56 PTPN22 SLC26A3 CPT1A CYP3A7 SKP1 OGFOD3 PPP1R37 APOBEC3F TP53I11 CACNB1 PHLPP2 GPLD1 NFIB CFLAR TRIM14 FOXN3 ATP13A3 PKN2 PATZ1 URI1 DBI DTNB PPP2R1B SNCA LEPR MMP16 FABP7 GLRX3 EHBP1L1 RABGAP1 MPHOSPH9 MAML1 ARSD PRB2 AP3B2 LAMA4 KYNU ARMC8 TTLL5 SFPQ EXOG VAC14 GLYAT LST1 IZUMO4 KIDINS220 SUN1 TTC39A LAMP2 CTAG2 SARDH SIVA1 ASPH PCDHGA2 AHNAK SLC1A7 GAD2 DNAI2 HGF EIF3B
